Paper: PMC9653448
Source: Rummagene, which extracts columns of genes from supplementary tables. Genes are given as human symbols even where the study used another organism, and not in the table's order.

Column: 41467_2022_34590_MOESM12_ESM.xlsx-Fig_2k-Han_et_al_2022_cluster
Genes (11): THEMIS, MOG, LAMP5, PVALB, FEZF2, VIP, HPCAL1, SST, RORB, AQP4, PDGFRA

Column: 41467_2022_34590_MOESM3_ESM.xlsx-Supp_1_ExcNPY_marker_gene-Supplementary_Data_1_The_differential_expression_genes_between_the_HPCAL1_L2_3_IT_and_Exc_NPY_subclasses
Caption: UMAP visualization shows that the Exc NPY cells are close to the excitatory HPCAL**1**  Supplementary Data 1
Genes (2028): RTBDN, GAS7, PEA15, CIBAR2, GNA14, GLDN, UCHL5, UQCRQ, DGKZ, AMMECR1, NRXN2, DBF4, CSTB, ADAM22, NUAK1, CD2AP, TTF1, NEB, TMEM74, LAMA5, RPL18A, HTATSF1, GULP1, PPP1R14C, CFAP410, ASRGL1, VGF, SYT4, TUBB3, NETO2, BMAL1, TMEM120A, HLA-E, PHACTR2, PHYHIP, ACTR2, EEIG1, UACA, MIA3, TMEM205, CRHBP, SLC16A2, DEPDC1B, SLC6A9, LDB2, ZDHHC23, DMXL2, WIPI1, NFKBIA, RSPO2, SIRPA, ALDOC, POLR2F, OTOS, PPP3R1, ZNF770, SAT2, SMURF1, SYNGR1, PDGFRB, SLIRP, FBXW7, LRRC75A, NDFIP1, BMP4, CAMK2B, FANCL, UTRN, KCNH1, INHBA, HELLS, EXOC3L1, DAZAP2, LMO4, TCEA2, SMPD3, HERC1, LRRTM3, SNTG1, ATP5F1E, PDLIM5, KIF26A, TMEM160, EPB41L1, DNTTIP1, FOSL2, SNRNP200, TRIM29, TCIRG1, ZER1, LZTS3, ARNT2, TGFBR3, PFDN2, CA11, GRM8, PRMT8, ARHGDIG, P4HA2, GRIP1, GLIS1, CD47, PMEPA1, RNF38, DSC2, AGRN, TLE3, TCP11L2, SPEN, SYP, FXYD6, TLE2, NCOA3, ZNF608, FHL2, SDR16C5, STT3B, PAN2, DENND2A, TNFRSF1A, PLEKHH3, RNF170, AEBP1, CYB5R3, REM2, ORAI2, PPP2R1B, CFAP58, HPSE, KCNK2, KLHL23, SPARC, ZNF189, MDN1, PEG3, SYNE1, CNOT6L, PKD2, GSTM3, EFNA5, KCNH7, GLIPR2, CCDC3, FAM167A, PTPN13, SLC30A3, GNG12, RPS20, ANKMY2, DRD3, PTGFRN, SEZ6L, DOC2B, EMX2, GAP43, CAMK4, ACHE, DNAH8, DNAJA2, SDC2, ADCYAP1, TMEM43, CACNA2D1, CPE, SEMA5B, SLC6A15, ANKRD13A, NCOA1, CLDN1, CAST, RPL4, SLX9, CHAC1, LIG1, FGF13, LIPC, ATP5ME, ATP5MC3, PEG10, ALOXE3, WNT7B, NKAIN1, RHOBTB2, BDNF, SAP18, CLIP2, SH3GLB2, MATN2, CHL1, SHTN1, SUN2, ASXL3, CCDC47, SHROOM1, STXBP6, ANAPC4, SPINK13, BCL2L13, BBS2, MPP7, IL18BP, ADGRF4, C2CD2, RAB8B, PCNP, PTBP3, PPARG, RBFOX3, NDUFA7, STMN2, KLHL21, CAMK2G, RPS29, LRP8, COX17, PPM1L, NRAP, SNU13, BLTP1, ARHGEF40, SMARCA2, STX3, ZBTB46, EZH1, STXBP5L, AKAP11, NFASC, TMEM109, SCN1B, SH3GL3, SLC4A3, NPAS3, NEDD9, ALS2, KITLG, KCND3, SORBS2, AKR1C1, C12orf57, CERS4, ZNF680, MYH7B, TSTD1, SUSD1, DHRS7, CCSAP, DEPTOR, CBX1, AFF2, DPY19L1, HSD17B4, NR1D1, PCDH10, ABCC4, C10orf90, HTR6, COTL1, EFTUD2, NDUFB2, MAP1B, ARHGAP20, PICK1, ZYX, TM6SF1, SCARA3, COL27A1, DDX1, APRT, HES4, TRPC4, CNTN4, MARCKSL1, NSD3, MSN, DAPK2, SUPT16H, SMARCA5, SLC7A8, CWC22, KMT5A, NPAS4, SCN1A, PDE4A, SYDE2, ROS1, NRIP3, LRRTM4, PCP4, PLPPR4, FKBP3, SCG3, RAB26, RNMT, ELAVL3, C1QL2, NPR1, SLC1A4, NEK11, PKIA, PFKL, CDH13, ADAMTS10, NPY, QRFPR, DPYSL5, GSTO1, AKT1, RRAD, KAT2A, IER3, ZNF254, ADGRD1, YTHDC1, ACTN4, MAP1A, ATP2A2, NCKAP5L, ANKRD29, MYLK, FAM81A, ZFP36, TTC19, VOPP1, TRAPPC1, ZNF106, EXD2, CYC1, DSTN, PPP1R9B, SLC38A11, CAMTA2, CSRNP1, MAZ, CNTN6, PNMA2, RSPO3, ZDBF2, ERRFI1, CA12, MMD, DAAM1, MYC, ROBO2, TMEM35A, CNTN2, NAB2, MS4A7, SEMA6D, GNS, IGFBP3, SIPA1L2, IFI6, LARP4B, KCTD8, STAT4, ACTR1A, DUSP2, KCNT2, RAB11FIP2, DOCK4, ATP1A4, CDK18, NPW, FRMPD4, MCOLN3, PCP4L1, RHOBTB3, NYAP2, UNC13C, ANKRD6, PLXNB3, EPB41L3, KIFAP3, CLIP1, GALNT7, IRF6, SETD3, NDUFS5, PGM2L1, ST3GAL1, ELAVL2, TRIM58, EPDR1, PIK3R1, ITM2C, GNG3, HMGN3, SEMA7A, KDSR, NCAN, LYPD6, SEMA3A, SYT10, DPP10, CMKLR1, CD276, PLBD2, CADM3, FADS3, SIAE, NFKBIE, UQCC2, SORBS3, RPL10A, PAPSS2, SNCA, ANK1, SNX10, RBX1, SLC17A6, HSF4, SARAF, THSD4, LRRK1, PPP1R15A, RPS15A, NEFL, MMP3, EFEMP2, PPIF, TXNL4A, GNAS, PCGF2, KCNIP2, TEKT1, TIA1, CFAP57, DR1, NRP2, FGF10, GPD2, PPP3CA, UBA1, GALNT11, FAM13A, CENPC, FKBP8, LRIG1, CEP41, C1orf115, TMEM63C, NSG2, TAFA1, EEF1A1, RASGEF1C, SFXN1, FABP1, SACS, SHISA5, PPIG, PRDX5, GADD45A, PTCHD1, RASL11A, CDC50A, RASAL1, CST6, CENPS-CORT, ACTN2, TTC9, R3HDM1, SLC66A2, SYT17, TMEM106B, APBB2, SGIP1, CGNL1, RPAP1, HSPB3, ASL, SERPINB1, SEMA4G, ADCYAP1R1, GABRB2, PLEKHG5, FCHSD2, SSPN, PPP1R1B, MYH10, CNTN1, RAB40B, RAMP1, PLEK2, ATP2B2, SATB2, APPL2, HBEGF, ZRANB2, PLCE1, CLIP3, OCIAD1, PIK3R3, FAR2, MACF1, SUGP2, SIK3, SGSM1, STAC2, TEX2, ANKH, RPL30, MARCKS, DBP, KIF5C, PTP4A2, RGS2, PAK5, BHMT, ATP6V1F, RPS13, ATP5MG, PHYHIPL, SFT2D1, ATPAF1, ALCAM, MYOZ2, KCTD17, GNAL, ASAP2, ARHGEF9, PLAT, ZNF407, MYOT, PHKB, VMP1, RSL24D1, RASGRF2, WIPF2, LRRC4C, GABBR2, HMCN1, THBS4, KHDRBS3, TJP1, TCF20, CORO1C, H2AC20, ELL2, VANGL2, HSPH1, MRPL12, SLC6A11, LAMB1, IGSF8, SPTBN1, LYPD6B, IQSEC3, PRNP, XRCC6, RGS4, PDS5B, PTPRQ, WLS, ZMIZ1, AQP4, KLF6, FTH1, TENT5A, SPECC1, CARTPT, SIAH2, SNX32, NRSN2, EGR3, BRPF3, RELB, ZBTB21, CDKL2, PLXDC2, SESN3, CECR2, CYGB, FRZB, AGL, GSG1L, PDLIM2, GRM5, BAIAP2, TMOD1, GLRX, BATF, TIAM1, SLC16A7, TRERF1, TNFSF12, RABAC1, ANAPC11, SYT5, PTTG1, SLC5A3, RNASEK, PFDN6, CRACDL, ELOVL1, ATOSA, GUCY1A2, TAMALIN, MAP3K2, NSMCE4A, CDKL1, AK1, CCDC85B, CTNND2, CNTN3, CPEB4, ATP13A3, LGI4, CBLN4, PPTC7, ANXA5, GOT2, DDX17, TLCD2, PDE3A, GLO1, TYRO3, NSD1, DGCR2, ECM1, MGAT5B, RAB12, SERPINI1, DUSP6, ATG7, C11orf58, NRXN1, BPTF, CEMIP, ENDOG, ROBO3, TFAM, MRPL11, IVNS1ABP, ARMC9, SERTAD4, NDUFS8, PDXK, DGKG, LTBP4, CAMK2D, NTNG2, UBB, ZNF148, DGKD, GCA, CTSL, HSPBP1, SLC17A7, CHST10, NLK, ZC3H15, IGSF21, GLS, ATXN7L3, THSD7A, BAG5, SLC30A7, OGT, RGS14, CIT, APMAP, AMOTL2, POR, RND3, METTL26, STYK1, TM7SF2, CAMK2N1, VEGFA, CPLX1, PTP4A1, SBNO1, ARHGAP10, GNPDA2, DNAJC15, CRKL, NR4A1, MAPK3, ZBTB47, GALNT9, EPS15, FAM131A, NEK1, FEM1C, CKB, GSE1, COX6A1, GALNT6, ST3GAL4, DIRAS2, CORO1B, CPLX2, PCSK5, TUBA4A, GADD45B, PAM, PSMD1, NOL8, SERF2, HYPK, FBXO9, FBXW11, DNAJB5, EFR3A, GMIP, CAPN12, CD151, SCML4, ZNF804B, VTA1, DACT2, CCDC148, ACACA, BMERB1, NRXN3, JARID2, TSC22D1, OSBPL1A, ABHD12B, DCBLD1, RASSF2, BRAT1, NEDD4L, DNM3, PTK7, TLE4, HDAC2, ANK2, DOCK9, BOD1L1, POLD2, CDK2AP1, FAM237A, ADAMTS8, ADIRF, NSMF, DYDC2, UBE2H, TEX264, CHRD, STMN4, TMEM50B, GORASP1, LACTB, DHX29, FAT3, UBXN8, ADAM23, CTSD, ARHGAP42, TAPT1, RAB27B, NPNT, MRTFA, NRG1, AASDHPPT, HINT2, CYP26B1, NOTUM, NISCH, ARHGEF3, PUS7L, ADPRH, ELOVL7, LRTM2, FAM3C, EIF5, DYNC1LI2, SRC, DCTD, AKAP12, GDI1, BAIAP3, APCDD1, P2RX4, DCLK1, PNMA8C, CD63, EIF5B, YWHAG, PPIL1, PREPL, CCK, VSTM2L, SEMA3C, MCTP1, GRM2, KTN1, CLTC, AKAP8L, CARD19, SMC1A, FAM107A, NDUFB6, PSMB10, NDUFAF8, CNOT6, DNAJA1, SC5D, MAOB, BEX4, ELMO1, NPTN, TSEN54, FUOM, NDUFB1, RPL5, MGAT4A, SMYD1, FTCD, TMEM38A, GNB5, PLEKHA1, CADM4, CCNO, KCNIP4, MICALL2, DCLK3, TESPA1, NDUFA12, TOP1MT, PXYLP1, MYCBP2, PDE7B, ACVR1, BCL6, ADGRL2, MYO7A, SLC20A1, NOP14, MAP1LC3A, AAK1, CHCHD7, CALY, NDUFS7, NR2F1, B3GLCT, RTN4RL2, CEP57L1, GOLGA7, NECAB1, TRIP11, DNER, CFAP43, SYT13, CD109, ADAR, GYPC, MBNL1, COL25A1, FAM131B, MAP7, CHI3L1, IQCJ-SCHIP1, PDGFB, HSPA8, FCER1A, DYNLRB1, KLHDC8A, BHLHE41, RBFA, C20orf96, MAP4K4, SLC39A8, NDFIP2, TMEM178A, TNS3, ANKIB1, CALB1, ATXN7L3B, PARM1, CRYBG1, SETD6, EDIL3, SLC4A8, ZNF91, CACNG3, TSPYL4, SPATC1L, HECTD2, PDIA5, FYB2, GABRD, CHRDL2, ISCU, NRCAM, HOMER1, FGF7, PRUNE2, VDAC1, SEL1L3, ANXA1, KLF10, EPHB6, PRKAG2, DIPK1B, MLIP, MCOLN1, LTB, NDUFA1, PPIP5K2, ZMAT2, BHLHE40, TNRC6B, FGF1, TRIM45, SLIT2, CELSR2, SLC4A1AP, SEC14L5, ITFG1, CNIH3, LTBP1, NPTX1, CD8A, RCAN2, FNDC1, SEZ6, ACAN, KCNN1, SLC16A1, ABTB1, HSP90B1, ARHGEF25, PKN1, TTC7B, NCAM2, SYNM, DDX11, ZFAND5, TMEM14A, NDST1, NCALD, PNISR, LPL, SSX2IP, SNX3, TNFRSF25, RBM17, ZRANB3, MGST3, NR3C2, ARIH2, RAPGEF2, PIK3CD, DPP4, RASAL2, TEP1, CDH8, PTGS2, LMO7, DNAJB6, CYFIP2, ADGRV1, ANO3, IGFBP5, UNC80, CST3, PHF10, NEDD4, AIRE, STX12, CDK19, ATP8B1, KCTD16, ADGRB2, CADM2, FILIP1, MAPK1, SLC9A5, GAS2, KCNG3, PDZD2, FKBP5, HRH3, EPHA6, NPTX2, PLAAT1, CYFIP1, MSI1, SUSD4, CHCHD6, CTHRC1, SH2D4B, PPP2R5C, CD99, SIGIRR, DRAXIN, CDC40, CUTA, AKAP9, AKNA, RPL28, DSN1, ALDH5A1, CPNE8, EPCAM, USP22, TBCCD1, KLF5, PIANP, BCL2, PTPRU, RYR2, ARID5A, CCDC34, WDR46, CBLN2, NPAS2, MRAS, SNCB, JAG1, SYT1, PTCH1, CDYL, AUTS2, COBL, CLSTN1, ASH1L, PIK3CB, FCHO2, PHACTR1, CNIH2, NETO1, DCDC2, BATF3, DOCK3, ACVR1C, HHATL, RGS11, RAB29, ERICH2, GPC1, HOPX, VEGFB, GPR83, TRIM9, KIRREL3, PNPLA3, PCDHGA4, MRPS18C, WSCD1, MSH3, GRM1, KCNS1, DDX39A, TPD52L1, PSD3, SYNPR, SFRP1, MEPE, DSP, WDR1, SYBU, SULF1, KPNA4, PDE4B, HYCC1, MAP9, GALNT5, TRIB2, LGI2, RGCC, PTPRK, OSTN, FOXP2, SYT12, PRDX1, LIN7C, KL, MAD2L2, OSBPL8, SYT7, GABRQ, SLC8A2, ANK3, SLC24A3, GCOM1, DDB2, POLR3K, OLFML2A, ARC, TUBAL3, NAA50, KIF21A, PCNX1, SLC7A14, VMA21, GRB14, FGF14, RAP2A, CMTR1, CCNI, EPB41L2, SH3BP5L, ARID4A, CRYAB, MXI1, C2CD4C, RASA2, TIMM21, ARHGAP32, LANCL2, KCNK1, LGMN, TUBGCP2, TSPAN9, TECR, NDST3, GNB1, CCDC88C, SPMIP2, TSPAN14, ALOX12, EML2, PIBF1, NUP93, TMBIM6, LSM3, NTN4, MAFG, ZBTB4, CHN1, ZMYND8, TMEM233, DNMBP, EXOC3, SORT1, FBXL19, LMO3, HIGD1A, TXNDC16, BICD2, CLASP2, CNTNAP5, OSBPL3, ENO1, PCSK1N, NRSN1, STX1B, CEACAM1, MSL3, HSPB6, PLEKHA5, DCP1A, SNW1, MRFAP1L1, STIM1, ZFAND6, ADGRG6, XRCC5, DPP6, KLHL8, DOC2A, CELF2, FBXO21, RFTN1, SLC25A3, RELL2, HERC3, PPM1J, SH3BGRL, EPN2, ATP2B4, FN3KRP, LTK, ACOT2, TMX3, RHOC, NMBR, CIZ1, PIM3, DSG3, ATP5MK, CFAP52, MTHFD2, TOGARAM1, DAPK1, ENG, BRD7, CAVIN3, BCL7A, RETREG1, KIF1A, HDAC9, SEC24D, GOLGA3, MBTPS1, INA, ARPC4, MESP1, ZNF184, PPP5C, OGDH, PRPS1, TNRC6C, SMIM29, FXR1, PENK, LUZP2, GCK, SFXN3, TMEM91, EFCC1, MAPKAPK2, SNX25, SLC47A1, TOR3A, ZBTB7C, CCNG2, HES1, PACSIN2, KRT80, KCNAB3, TWIST1, POP5, CPNE5, SULT4A1, GABRA5, LSAMP, BRD2, BSN, SUB1, MGP, NECAB2, ESRRA, PINK1, RUNDC3A, KHDRBS2, ERGIC1, MAPK4, SNAP25, FGFR1OP2, BNIP3, MYOCD, PCLO, PCDH7, NPHP4, MEF2A, SCN2A, TRIM17, EMILIN3, PLAG1, FAM13B, HNRNPM, RPL32, SLC2A13, ACTG1, FABP3, MOXD1, AGPAT5, LAMP5, VLDLR, RBFOX1, MAP3K19, TMEM268, USP2, IL4R, STXBP5, PAK4, FAM53C, RHOQ, DPYSL3, ZBTB18, LKAAEAR1, PSRC1, C1QTNF4, EPB41L4A, CORO6, CRTC1, RPS17, CIRBP, CLSTN3, TCEA3, TOX2, MMP19, SLC25A29, CRTAC1, PLBD1, COMTD1, RAB15, ATP5F1D, SLC16A6, SDCBP, HNRNPA1, PGBD1, SIK2, TMX4, CBR3, B3GNT7, GTF3C1, ENOX1, RIPOR2, RCAN1, L3MBTL3, TMEM98, DKK3, DIAPH2, STX1A, CLCN4, PI4K2A, VPS13C, SLC36A4, MAPK6, PRMT2, CAMKK1, HCFC1R1, IFT122, CPNE4, PEX5L, SLC25A4, LNPK, NEFM, SRGAP3, CYSTM1, TRIM44, ACSL6, MEIS2, ZNF462, TMEM131L, HK1, DNAJC6, CNRIP1, MARK1, HPCAL1, SEMA3D, FAM234B, SESN1, DUSP8, OCEL1, CDH2, KNDC1, VSNL1, SMC2, CEP70, NDUFB4, ATP1A1, PRR7, HIP1R, DACT1, SEC14L1, TSPAN3, ASAP3, DIPK2A, MMP17, BDH2, ACTR10, PIP5K1B, CCN1, OPTN, DIAPH3, SOX5, MACROH2A1, GABRG2, NCOA4, PPP2R2D, PLCH2, ISLR2, KCNH4, HAVCR2, PRKCE, HERC4, PGK1, ITGA1, SEMA6A, GPR158, CD6, UBL3, PPIL4, BRWD3, MAP2K1, SNCG, MOB3B, NUCB2, WNT2, LURAP1L, SPP1, NPY1R, MROH1, PRDX2, PAFAH1B2, KCNJ6, OTOA, PNKD, ACAD10, CHGA, IQSEC1, SLC30A10, WFIKKN1, PPP1R9A, CLEC2L, MYL2, SLC38A2, SESN2, ZNF511, PPP3CB, EML6, VAT1L, PLA2G7, BDKRB2, NDUFA9, TRAF5, SETD7, EXTL1, RABL6, GNAI1, PKP4, SCN8A, PCDH19, METRNL, SCRT2, RPL41, CERKL, HLF, CLU, POGLUT1, GDPD5, SERPINE2, RORB, CDIPT, SMC6, NFE2L1, ZFYVE21, EPB41, AIM2, PDE1A, NUMBL, AMZ1, GPR37, ACTB, CDKN1A, MRPL20, SPARCL1, TAX1BP1, CELF1, SMDT1, NMNAT2, ABI3BP, ITPKA, DCC, GUCY1B1, PLCXD3, PLXNA3, CCM2, TSPAN7, UBE3A, MCM4, WBP1L, EFHD2, ARHGAP31, EGFL7, KCNH5, ORC3, PHAX, LMBR1, CYBA, PTPRN, AGPAT4, MYO1E, ENPP2, YWHAH, CDIP1, KANK2, CASP7, NDRG4, ATF7IP2, UPP1, SDF2L1, CRABP2, OLFM3, STC1, GADD45GIP1, PNRC1, MAT2A, SLC35F1, KCNF1, B3GALNT2, SEC11C, ANKRD16, UGDH, CRYBG3, RTL5, CALM2, MEF2C, CAMK1G, MXRA5, MAP2K3, WDR83OS, PREX1, CTNNB1, RASGRP1, HSPB1, PLPPR3, NPAS1, VXN, RGS12, PAPLN, CEP290, KCNH3, UBE2E1, SLC35F3, WFDC2, SLC6A7, UNC13A, RAP1GAP, GALNT13, DDX54, RAB3A, ASPHD2, FAIM, REX1BD, HCN3, NECTIN1, CDH9, ITGA7, TNFRSF19, INSYN2A, PCK1, TNFRSF1B, SERPINF2, CHD6, ISCA1, NAP1L1, KCNK12, BAG3, ISM1, GSDME, NR4A2, FBXO34, NCOR2, HES6, GOLGB1, AKAP13, MAP3K5, HMGB1, NIBAN2, SUPT6H, TMEM130, ANKRD50, ART3, SHROOM3, VIT, PREP, DUSP5, TEAD4, TP53BP2, JPH1, DGKH, NET1, SLITRK2, SH3RF2, SPRING1, PACSIN1, NFIB, BAZ2B, CLVS2, PLEKHG1, TXNIP, USP16, IRF3, S100A6, STAT6, FAT4, SPTB, ANOS1, SPATS2L, MYO1B, RAB6A, SMIM43, DPYSL2, RERE, CAMK2A, HAPLN4, PTPRO, CD160, GRIA1, NTNG1, NLRP6, CHAF1A, HNRNPR, GTF2E2, GCC2, RBM38, NCK2, ARPP21, GLRX5, SV2A, HIRIP3, PGAP6, NCDN, NNAT, PTPN18, CEP126, ARGLU1, RUSC1, MAP1S, PPP1CB, LUC7L3, KATNB1, RDH5, TMEM132A, TMC6, MAST1, BCL7C, USP36, PDE7A, MAPK8IP3, ID4, COPRS, INTU, PHF3, PTGS1, CLMP, SLCO3A1, HAMP, CA10, SPOCK3, TPP1, PRKCG, BMS1, VPS13A, SPOCK1, EDF1, DCLRE1A, NEXMIF, RSF1, FYRD1, ARL6IP1, FSTL5, FAM20C, PRPS2, ROMO1, PID1, SLC25A46, SOS1, VAMP1, MICU3, USP46, ATP5PF, FLRT3, PLCH1, SATB1, CNTNAP2, SGK1, GNA13, ITGA4, DYNC1H1, DDX24, WDR86, PCSK1, AHSA1, SETX, ETV1, EML3, ZHX1, SLK, SLIT1, RASSF5, WHRN, ATP6V1B2, CTSB, COX20, ZDHHC7, RPL9, KIF16B, TCIM, NFKBIZ, STMN1, RGMB, RCN1, APOD, TPM1, OVOL2, HNRNPC, OTOGL, PPM1K, ESRRG, ADAMTSL1, STAT5A, GLG1, ATP1B1, ARAP2, GADD45G, MIB2, HMGN5, ADRA1A, CALM1, NOLC1, ITM2B, SNX2, TSPAN1, ID2, PDZRN4, GIGYF2, MAGI2, SLC25A36, CCKBR, KIAA1549L, PDZD4, SLC39A14, MRPS10, SCGN, TNNT1, TOMM20, APLP2, GRIN3A, OLFM2, KLHL32, OLFM4, DOK5, CASKIN2, EIF1AX, FCN3, JAKMIP1, RNF144B, FABP7, ST7, TACC1, EML1, ATP8A1, PTPA, PPP2R5B, PPP1R1A, RAC1, HTR4, SEC62, UBE2N, MRTFB, NDUFA2, PTK2B, CAV1, MYBBP1A, TTC39C, SGCG, PRRC2C, HTR5A, HES7, NEUROD1, ADARB1, PDGFRL, GUCY1A1, NUDCD3, TNNI3, MYH9, TNIP3, HECTD1, ZNF483, SAMD4A, PHACTR3, AP2A1, PCNX2, TLCD4, NWD2, LGI3, ATF4, NOL4, RPS6KA5, NUDT11, SRCIN1, CBS, NAALAD2, ABLIM3, OXR1, SCN5A, SERPING1, FOXP1, ERO1A, BTG2, SIPA1L1, CAMTA1, GAPDH, TSC22D2, PDE9A, TUBA1B, CYP1B1, YWHAZ, MBNL2, CAMKK2, TAGLN3, FSIP2, KHDRBS1, RPL11, KATNAL1, ZNF804A, ANXA2, TBC1D9B, GCNT2, ECRG4, PUF60, MOB2, GPSM1, ADCY8, BID, FH, FAAH, LGALS3, H2AZ1, ZFHX4, NXN, DDIT4, SYN1, FGF9, DGKI, CACNA1G, HSP90AA1, UQCRB, GPATCH2, FGF11, ELMOD1, TANK, DDIT3, NSG1, ZEB1, RNF11, PROS1, KLHL17, ITPR2, SAMD15, COX7A1, PPARGC1A, SLC26A4, APELA, ROBO1, TTBK2, DCXR, DTX4, CLDN16, PRCD, PAWR, CFAP36, IFT57, EXPH5, ERICH3, SLC4A10, GNG4, DPYS, RIMS2, TTLL7, RIT2, BIRC3, PLPPR5, GABRA2, SIDT2, ARHGAP23, HSPA12A, MTPN, IER5L, ZFP36L1, IFT54, SERINC3, EIF5A2, GALE, RTN4, CEP170, CDS1, MARVELD3, SLC25A5, SNAP91, TENM3, CYP46A1, MAST2, CWF19L2, CCDC85A, TMEM59L, CCDC136, ADCY1, UBL4A, BRINP3, RPL7, CRIM1, PGRMC1, DUSP1, SORCS3, TPR, MTCL1, ERG, C9orf78, DCAF6, PTPN11, PLK2, SORCS1, RASA1, RPH3A, TMEM25, CCNK, TCF25, ITPR1, CAB39L, RSRC1, MT3, PCMTD1, HPCA, KCNA1, CA9, KIF5A, FOS, CSRNP2, ARAP3, SLC7A1, MPHOSPH10, TUB, JAZF1, ARVCF, ATAD2, ARHGAP26, DSG2, TMSB10, ZNRF2, NUDT4, C1QL3, FRMD4A, SPTAN1, CSRP2, PER2, AATF, BMP1, SPATA17, ZNF385A, LIN7B, NGEF, BAALC, ENC1, MARK3, ACP7, HACD2, TMED8, PER3, AFF1, REEP2, ASIC3, SSBP2, NBAS, ZRANB1, ATP2B1, CELF3, MPPED2, LRIF1, RHEB, VIPR1, COL12A1, LRRC8C, HMGXB4, CACNA1I, DKK1, GABRA1, HRH2, ZDHHC22, BAG1, NCAM1, TRPM4, EFNB3, ASB1, TRANK1, KANSL1, NREP, PPP1R12A, CACNA1E, PFKFB2, GCNT1, TRIM37, TCEAL5, TAGLN2, IKZF2, ARMH4, LAGE3, CENPF, ELAVL4, LRP12, SLC4A7, RAB33A, COCH, RPS27L, TP53INP2, KCNG1, EXTL2, PLCB4, DTWD1, MATK, BMPR1B, NELL2, RARA, SLC6A1, TLCD3B, PRKAR2B, ZNHIT6, EMX1, WASF1, AGPAT2, FOSB, OPHN1, SEC61G, SV2B, ATP6AP1, RNF115, CRIP2, STRBP, KLHL3, TMEM86A, FEZ1, RSPH1, DCTPP1, PDYN, TAOK3, IQGAP1, SOS2, KRT19, CYRIB, PCSK2, ATP6AP2, HEBP1, FBXL17, SERPINB13, TMEM132D, DENND4B, TTPAL, RPS10, GREB1L, GALNT18, EPHA4, DUSP3, FZD6, MZT1, RPS6KC1, LZTS1, SMPX, GPCPD1, VCPIP1, IGDCC3
